Source: Rummagene, which extracts columns of genes from supplementary tables. Genes are given as human symbols even where the study used another organism, and not in the table's order.

Genes (44): GNAS PGK1 AP2B1 TUB ARHGDIA MFGE8 VPS28 VPS36 RRAS2 CDKN2A CD81 RHOA THBS1 MUTYH ALDOA FASN RPS27A EEF1A1 CD9 GAPDH SNAP23 PML PDCD6IP FLVCR2 CD82 AP2A1 VPS25 TSG101 CLTC HRAS MSN SNF8 HSPA8 GDI2 RDX PKM SDCBP RHOC RAP1B IQGAP1 CD63 CFL1 PGAM1 AGFG1
Column: 2045-8118-10-4.nxml--Gene_symbol
Caption: More than 60 known markers of EMVs have been previously described [**1**]  Proteins identified in HBEC-EMVs by proteomics that were in common with known markers of exosomes*HLAMFGE8THBS1ITGACTACTNCFL1MSNMYHMYLRDXTUBHSPA8CCTALDOAFASNGAPDHPGK1PGAM1PKM2PDCD6IPTSG101VPS28VPS37VPS25VPS36SNF8CHMPYWHAHRASARHGDIARHOCRAP1BRRAS2IQGAP1SDCBPRHOAGNBGNGGNASGNAGNAICD9CD63CD81CD82HISTRPSRPS27AEEF1A1ANXAARFAP2A1AP2B1CLTCGDI2RABSNAP23

Paper: PMC3560214
